Paper: PMC4426843 (part 6 of 10)
Gene lists read by software from the paper's tables and supplementary files (Rummagene). Names were converted to human gene symbols, whatever the organism studied; row order is not kept.

Column: supp_btv023_supplementary_table_3.xls-Intersection_Targets-Soh
Caption: Supplementary Data
Genes (1972): RARB, MED14, HNRNPA2B1, CHMP1B, HS6ST2, ELL, DST, RAB32, C3orf38, RPS6KB1, AEBP2, EPS8, RICTOR, SEPTIN3, REEP3, IRF4, COPS2, IRS1, CPSF6, SSH2, JADE3, GPR19, HDAC5, PICALM, CRP, ARL4C, CDC50B, SIM1, STX12, KLF9, MSN, SLC12A5, FNIP1, TANK, RASGEF1A, RORB, JDP2, CAPN2, TSPEAR, PPP6R3, NBR1, MTR, CA5B, SEC14L1, AHNAK, NTRK2, ABCA3, NR3C1, PNN, AFF2, PM20D2, ZEB2, AVL9, PPP4R4, BTBD7, PPM1L, TGFBR1, MTDH, KIF3A, PRKAA2, MICAL1, SYT4, ACTN1, IFNAR2, PTGDR, ALKBH1, AUTS2, TULP4, ZNF644, NUP58, ANTXR1, EXTL2, MAN1A2, PAPPA, KLF11, ADAM22, SEMA3D, BDNF, NOTCH1, TACC1, WASHC4, UBE2D1, CNTN4, ESR1, EOGT, COG2, ALDH1A3, ATP6V1C1, HMGA2, MAN1A1, CHMP4B, LEMD3, ST3GAL6, NSD2, NEFM, NAB1, ZCCHC2, SLC22A23, SLC25A27, MICOS10, NRXN1, PLCB4, CAMK2A, RHOBTB1, GALNT1, ELOVL2, GTF2E2, CDK19, EXOC4, SDAD1, CLK1, GON4L, KLHL31, SNX16, NEUROG1, HSD17B12, SNAI1, ZNF264, PDE6D, FOXN2, CHORDC1, SLC71A2, NR2F2, ZFY, CLEC4D, MAP3K1, RAD50, GSG1L, FRMD4A, RNF138, RARRES1, STK4, PAK5, GNG12, PAWR, ZNF207, SVOP, FCHO2, DCAF17, MUC17, TSPYL5, ABCA1, DDX20, ATP7A, DGKE, HECTD2, ZNF260, VTI1B, OLFML2A, MYD88, MAGEE1, GLCE, KDM6B, KITLG, CCDC47, SEC22C, VAMP3, RBM26, VPS36, NEBL, PARM1, DGKH, JUNB, SLC16A4, ERBB4, DCUN1D4, PLEK, YEATS4, NCAM1, PAPOLG, MPZ, ANLN, PRP4K, TFCP2L1, WDR1, C6orf120, NECAP1, OSBPL11, XPR1, WNK3, DSP, E2F7, HAS2, UNC5C, GCNT2, FOXL2, SLC39A6, RANBP2, CYSLTR2, HOOK1, TFRC, CHMP2B, RUFY3, SKAP2, THAP12, ITSN1, VPS29, PUM2, PKNOX2, USP15, FGD5, EN2, PHF13, BCAP29, NIPBL, SOS2, GMEB2, LCLAT1, PLCG1, RMI1, ENC1, MLLT3, CHST1, EPN2, SCARA5, GNB1, TRAF3IP2, FZD1, OTULIN, EPB41L4B, OSGIN2, TBL1XR1, ST8SIA3, LRRTM2, SERINC3, PURB, ATXN1, ATAD5, ARL4A, RAD9B, ESRRG, RALGPS1, ADAM12, SRSF1, UHMK1, DENND1B, DOCK4, ZNF567, PRIMA1, CDK6, PTP4A1, ZNF652, SALL4, TRPM7, CNTNAP2, AMMECR1, PLAG1, CLRN1, MAP3K21, H2AJ, STK38L, TANC2, ATP11B, FNDC3B, CCNE2, INSIG2, PDGFA, SNAPIN, BTBD3, CXCL11, TTC8, LARP4, NAALADL2, KSR1, EXD2, APTX, PDSS2, SLC60A2, CNTN2, ZRANB3, CAMSAP2, ACBD5, TIPARP, AP3S1, FANCF, PSD3, HNRNPA0, TEX2, UPF2, PLEKHH2, CALM1, LUC7L, RCOR3, FBXO11, GOLGA1, ATG13, ONECUT2, GATA6, GNRHR, TCIM, SLAMF1, CCNY, SPSB4, SEC61A2, SNX18, GFM1, GPR180, CPEB2, ABHD6, CBX3, E2F6, FOXP4, PSEN2, UNC5D, CELF3, ICOS, CLK4, HLCS, CLCN5, CYB5B, ARID4B, EIF4E3, SLC22A5, OMG, EBF2, AP4E1, WAPL, GAB1, RANBP10, LYPLA1, CNOT6, HABP4, ATRN, EPS15, COL25A1, GNPDA1, RRP1B, VOPP1, MYBL2, PDCD10, MEGF10, KIAA0319, TBC1D12, ATP6V1A, SNX27, PDK4, UBAC1, PCMTD1, MAF, GNAQ, NADK, ARHGAP28, EED, GOSR2, SLITRK5, GALNT3, FGD6, ME1, CPE, ARHGAP29, ABL1, LARP1, RNMT, IFNLR1, SBK1, RGL1, GLDC, LNPK, XPO1, CCDC6, PAPOLB, CLOCK, RAB10, FOXD1, AK3, TMED2, RRN3, TMX1, WDFY1, MARCKSL1, SPRTN, EBF3, AGO2, NEDD4, CPSF2, STEAP4, KPNA3, CORIN, PPP1R9A, DGKI, PCGF5, HDAC2, PAAF1, DGKB, ATP8A2, ARL5A, BAZ1A, PRTG, SPICE1, S1PR3, TRIM23, ITGAV, SLC4A8, JADE2, REEP1, MAT2A, GNB4, SLC35A5, CYLD, FKTN, PRDM15, NOAZFP, PARP16, PPP1R15B, DSTYK, ABL2, PRKG1, CAMK2D, EEA1, ZBTB39, ZNF662, ITGA2, TMEM33, AMOTL1, SHANK2, WDR47, GALNT2, F2R, SERPINF2, FBXL14, PAX3, ARID1A, TAF4B, ERG, OTUD4, GRHL2, RAI14, SPCS3, TNRC6B, DOCK7, PTPN21, TMED7, ALG2, USP46, TXNDC15, SHOC2, MTREX, MAGI3, AP1G1, SYBU, SOCS4, ELAVL1, KCNJ12, LMO3, RALGAPB, ADH4, NEUROD1, UCP3, ZBTB24, ROBO2, GPAM, PRKAA1, ACAP2, HLF, FAM3C, TSPYL4, HOXA1, TBC1D15, ITK, PTPDC1, SOX4, WDR82, RBSN, USP44, PAQR8, DLX1, RAP2C, ELAVL3, RNF169, TRIM32, SIAH2, RGS1, UBA6, EPHA3, RCBTB1, ATG4A, CKAP5, FRS2, FHOD3, SLC26A7, PSMD9, CLN8, ANKRA2, NEK4, TNKS, DBF4, TUT7, FUBP3, PDE5A, AZIN1, ADARB1, RNF170, ACVR1, LZIC, AGO1, ATP8A1, SNX10, RTCB, ADAMTS6, ZNF783, FGD4, ATP10D, SLC30A4, ATP7B, USP6, RNF220, SNAPC3, SCN2A, LTN1, DHX40, EDEM3, YY1, RC3H1, PCDH19, IKBIP, GABRA4, SRSF7, DTD2, SLC41A2, HIC2, TMTC1, TIMP2, DDHD2, DCX, POLE3, SEPTIN7, CCPG1, TUBGCP5, LCP2, JARID2, STX6, SSR3, DLL4, PPP1R12B, TRPA1, PLS1, UGT1A1, ERAP1, HIPK3, SEMA6B, ZNF197, SOX21, AK7, RIMS1, ZBTB7A, POU4F2, MAGI2, KLHL20, NRBP1, MGME1, TTLL7, NOTCH2, CSGALNACT1, SLC38A1, PIN4, NAP1L3, NAA16, IL6ST, AR, PKD2L2, PRICKLE2, PDCL, RET, ZNF292, ABCG5, ZCCHC14, TRUB1, PEX2, PGAP1, XIAP, SUCLG2, PNPT1, PRELP, ST8SIA4, ZMYM2, RASSF2, CLDN12, LHX8, DSCC1, OGA, YIPF5, PEG3, RASL12, UNC80, CCNT2, PHF6, NRIP1, PIP4K2B, MYO1E, ZNF529, PLCB1, ZBTB18, SDC2, KIF15, KPNB1, SYT9, ABI2, CCP110, USP31, AKAP6, GRP, KBTBD6, JOSD1, MED12L, NDUFC2, SGIP1, RPS6KL1, MMD, IKZF2, ZNRF1, FRK, PIK3R2, COPS7B, ZC3H12C, DIP2A, FAF2, SLC35F1, DAG1, UNKL, CREBZF, GPM6B, SLC26A2, CALU, UBN1, ZXDB, SRRM4, MSI2, DYRK1A, ZNF133, ADRB2, SATB1, PDAP1, LARGE1, NHS, LCT, ZNF618, TMPO, DAGLA, SGCB, KLF12, GORASP2, CALD1, E2F3, SGPP1, PREPL, USP45, SPAST, AIDA, RGS6, INSM2, RABGAP1, METAP2, RHOB, ACER3, MYO18A, SPEN, SLC16A14, ANO4, IYD, LOX, RNF144B, AP3M1, CNIH1, GABRA5, PITPNM2, EBAG9, SH2B3, GRIA2, SORBS2, CAPN5, BMPR2, ATP6V0A2, CREB1, ZNF664, PPP2R5E, PNMA1, ARHGEF7, ZFC3H1, CNST, AKAP10, JPH4, PAX9, FOXO3, TCF4, ARID2, PMPCB, PLXNC1, STEAP2, LRRC17, SNX29, SEC23IP, HECW1, EDNRA, SIM2, ZC3HAV1, TRAM2, CDC14A, ZNF654, IFNA21, SEMA6D, C1QL1, ZNF521, RPL10L, SNAP91, RAPGEF2, TRPS1, NBN, ZNF507, GLI2, ZFYVE26, WDR33, MOB1B, EREG, XYLT1, GDA, NFAT5, LRRTM3, RAPH1, SNX33, ELAVL2, TRPC4, BCLAF1, SLC9A8, MARK1, NFIB, IDH1, ESPN, DCAF7, TRIM59, ECPAS, PTEN, PLA2G12A, THG1L, SEC24D, MAP2K4, IQSEC1, SMARCD2, PCF11, TTYH3, BTBD1, CFL2, TM4SF1, PPIL4, USP14, TMEM106B, PLXDC1, PGAM1, ARAP2, NR1D2, MCF2, UPK1B, CTIF, CASP3, PTPA, CEACAM1, PTCH1, CADPS, DOCK5, TMOD2, MTSS1, CTBS, ATG12, ZBTB34, CLINT1, NKX2-2, MIB1, ZFP3, GRM5, RAB15, YWHAZ, USH1G, GATM, ANGPT1, SLC5A11, TIA1, TRIM9, CTPS1, CD6, ROCK2, NUAK1, TLL2, SPTLC2, SORCS3, KDM5B, ARHGAP5, ZNF148, NCK2, MTTP, LRP6, PDS5A, ABHD10, GNA13, RFFL, KCTD16, STX2, MAP3K2, HIPK1, MPZL2, ITGA4, ARF4, CORO2A, FZD10, MAP3K5, DNAJC10, ADO, AGTR2, RUNX2, PGM3, PAQR3, PRLR, FAHD1, LIN7C, FXR1, SEC31A, UBASH3B, KCTD8, SUPT4H1, ATG10, AGFG1, KCNMA1, CAMK2N1, ADGRF1, PFKFB2, EDC3, CA10, NLRP3, ZNF621, ADRA2A, LIFR, ELMO1, MIER2, PTPRT, RAB8B, PPP1R12A, DR1, MAB21L1, UEVLD, PAFAH1B1, NEDD4L, GCFC2, ATF1, PCGF3, ZBTB11, PPIP5K2, TCEA1, ADAMTS9, SNAI2, CHST3, VEZF1, TCEAL7, ZNF318, ZNF566, HMGB3, SLC7A6, KCTD5, PTAR1, PIK3R3, PRKAR1A, DLGAP2, ABCC9, MAP9, SEMA6A, CYYR1, SERPINE1, EPB41L2, BPNT2, ADCYAP1, SLC38A2, NIPA1, GABRG1, HECW2, ARL10, APC, ASXL1, KMT2C, USP9X, LIN28A, BACH1, CHMP3, LTBP2, INTU, KATNAL1, NDEL1, SOCS1, PDGFC, SYNGR3, MEF2D, CUL2, PRPF39, RGCC, SPTY2D1, B4GALT1, PTGER3, PAN3, PPP1R14C, CCNK, MAP3K7, NLK, TARS3, ZSCAN29, STX16, GALNT7, YES1, CBLB, GUCY1A2, PELO, CRMP1, GAS2, ERLIN1, NTRK3, IL1RAP, ESF1, IL1RAPL2, EAF1, KCND2, NCOR2, ARL5B, CREG1, NR6A1, VAPA, ARNT, PGGT1B, GTF2H1, ADRA2B, TBC1D2B, SLC30A10, CAPN7, SYNCRIP, ITGB3, PEAK1, SOCS5, HTRA3, ARFIP1, NAGPA, PLPP5, NFYB, CLDN10, CELF2, TPD52, SLC39A10, STAG1, ASAP2, WNT5A, LCP1, PPFIBP1, CTH, SV2B, FOXA1, FYRD1, PRDM1, UBR1, HNRNPC, NCS1, PSME3, SETD7, HERC3, FOXN3, TTL, ZNF460, LGI1, RCSD1, LRRK1, BSN, ABCC4, NCOA3, CPEB4, CAT, RANBP9, RASD2, BIRC6, TSPYL6, NT5C3A, FMNL3, REV3L, MON2, PRKAR2A, PPP2CA, ARHGEF6, ZNF286A, SAP30, KDM3A, PFN2, MEOX2, UBE2F, PSME4, ADAMTS3, RGS2, AP2A1, NEXN, CHURC1, RNF4, MOV10, PHF20, HSPA5, PIGN, AASDHPPT, SEMA3A, BACH2, ATP8B1, GIGYF2, PCTP, ZBTB44, ORC4, AQP4, GCG, SUSD6, SUV39H2, PIP4K2A, MEF2C, ZNF71, VAX1, C9orf72, PBRM1, HPS3, ATXN7, GRK5, FYCO1, YWHAG, TAOK1, ATP8B2, NEUROD6, EPHB2, SCML2, TMEM64, SOX13, NRBF2, SLC44A1, G3BP2, ZIC2, EIF5, SPOCK3, GABPB2, KLHL42, RPS6KA2, PIK3C2G, OTUD6B, ITGA5, RTN4R, MTCP1, IGF2, UBE2D3, RAG1, RAPGEF4, STARD4, ACTR2, SYNC, CD302, P4HA1, VBP1, VIP, DNM3, AMOT, STYX, NCALD, PDE4D, SLC39A11, COL13A1, SLC30A8, CD47, MTMR6, SEH1L, SELENOI, BNIP2, HACE1, PEX3, RECK, ELK3, YBX3, FOXO4, ACVR2A, ADAM11, KPNA4, HOMER2, ASAP1, EXOC5, ATG5, STK39, MAFG, ZNF547, DCUN1D3, RIMBP2, RAB4B, SYNJ2, BCL11B, KCNIP4, SIX4, TREML2, DCTN4, FRMD6, PLXNA1, KCTD9, RALGDS, IQCB1, PKHD1, SLC7A2, GFPT2, CHST2, MOBP, SLC25A34, MECOM, ADAMTS14, IRS2, NAP1L5, ARHGAP26, CD2AP, B4GALT5, RBM15B, CBR4, RAP1B, SLC7A11, RASA1, CEP76, ENAH, INTS6, WWP1, SLC2A2, PEG10, GCH1, PPP2R2B, VTA1, MAP6, VNN2, KLF3, GMEB1, RRM2, NPAS2, SLC36A1, CILK1, RO60, UBE4A, ADAMTS5, BNC2, PRPF40A, FAR1, HIF1AN, VEZT, ACACA, DACT1, ATG2B, LIMS1, C14orf39, MAU2, PDP1, RBM15, ZDHHC21, SRGAP2, UBE3C, PLXNA2, MRPS25, DDAH1, THBS2, RPRD1A, LPP, MICAL3, TET1, PI4K2B, SLC60A1, DCUN1D1, NT5E, PPP2R1B, ETF1, KIF21B, PIP5K1B, ACP2, COTL1, UBE2K, RAB8A, NHLH2, RAPGEF6, RAB23, TENT4B, URM1, SPTLC3, AFAP1L2, H6PD, TSC1, RASGRP3, RFX2, FBXO40, MYCL, ZFP36L1, EDA, ACTR1A, GPR85, PLPPR4, CNR1, TOMM70, TCF12, RBAK, NTNG1, LMBR1L, SCRN3, AUNIP, VPS35, SERTAD2, EVI5L, ADNP, DRP2, TMEM121, DMD, ARID4A, SGK3, RAB39B, PPM1B, PPIL2, KIF5C, TMEM181, PHTF2, FRZB, VANGL1, ANKRD33, PPARA, CNOT2, PHETA1, KHNYN, STIMATE, TRIM37, HAUS5, PLA2R1, EFNA3, TEAD1, FBN1, CLCF1, AFF3, IFNA16, FBXL3, NPAS3, SREK1, VPS33A, NOS1, SACS, USP34, MTMR9, RAP1A, SURF4, USP48, OSTM1, REEP5, BMI1, DPYSL2, CALB2, TMEM245, FNDC3A, KIF5B, DCTN6, TMEM135, EPDR1, DOLPP1, ZNF585B, SLC25A14, CPN2, PER3, RFX7, BRD1, CAMKK2, STIM2, CAPN6, YTHDC1, ARPP19, GNG10, PRICKLE1, MYO16, LIPH, SLC71A1, ADCY1, SYPL1, NAMPT, DOK5, HDAC9, NUDT16, TASP1, C1QTNF7, CNOT7, UBE2V2, ZIC1, LDLR, CAND1, RNF34, DCP2, DHX36, ATP10A, STK17B, KIDINS220, MECP2, MYH11, RIOK3, VAT1, PHAX, ZFAND5, STK35, CAPZA1, FMO2, ST6GALNAC1, RRAS2, CALCR, IPO9, FUT4, SLC29A3, MBNL1, ABI3BP, GRHL1, SH3PXD2A, PPP3CB, PTCHD1, ARFGEF3, SEC62, ELL2, PUM1, POPDC1, SUB1, ANXA11, DERL1, SEPTIN8, PGR, EIF5A2, BUB3, SLC16A10, SEPTIN6, MARK3, CEP97, RAD23B, RNF8, SMAP2, GUCY2C, VPS13B, ICMT, MBNL3, SGSM1, MID1, FAP, CDCA7, NR3C2, MDFIC, WIPF1, RAD51B, CDH13, CDC42SE1, PIGX, ZFAT, KMT2D, LHX9, SYTL4, DIPK2A, MTMR10, CACNB2, EDNRB, MBOAT1, EYA2, CRKL, ZC3H8, CIT, SCYL3, RALGPS2, NID2, SCN3A, MAML1, KLHL2, ZBTB40, DTX3L, KSR2, EPB41L3, ITGA6, TRIM33, EVI5, RCOR1, RPS6KC1, SNRNP48, CA12, FRMPD4, COL4A3, SPRED1, BNC1, ALPK3, CHL1, FMR1, DCAF5, TDRP, CUL5, VPS26B, STRN3, TBC1D10B, ATP2A2, RSF1, CDCA8, SH3RF1, ATMIN, ZNF382, RNASEH1, UBE2J1, MEX3B, NOL11, NPAT, SOX12, ADGRL2, NEGR1, NIPAL2, PAIP2B, SEZ6L, TRPC6, CBX2, WDR19, CDC7, SLC1A2, REV1, SLMAP, CARS1, RNF146, KLF13, SIRT1, CEP120, FIGNL1, BCL2, SHPRH, PLEKHA7, USP22, MEX3C, RNGTT, TBX5, CAPN11, RAB11A, SOX9, CGGBP1, MAPRE2, TAPT1, DLG5, BLOC1S6, CSNK1A1, PTGFRN, FSD1L, PHC3, NR4A2, GALNT10, CTHRC1, ENTREP1, SBF1, PALM2AKAP2, GZF1, LMLN, NOVA1, WDR4, TUSC3, BAIAP2, HYCC1, AP1B1, GUCY1B1, TDG, APAF1, CECR2, UGCG, ZXDC, NAA50, ITSN2, SLC30A5, TTBK1, YOD1, GLUD2, BCL2L11, SSX2IP, ADRA1D, SLC25A24, FSTL1, AHCY, FGF5, MLH3, PDPR, VPS13A, HTR1F, TRAPPC10, RASSF4, CAMLG, BAZ2B, MYO5A, FOXG1, RAB4A, IL2RA, ZBTB10, BAHD1, SLC6A6, AMER1, CDH6, GPT2, MIGA2, TRO, DIAPH2, HOXA11, MOCS2, OSBPL3, CHRM3, HLX, CRLF3, FZD3, STAG2, OPRK1, CELSR3, GCSAM, HS2ST1, EMB, ALG9, PPARGC1B, EPB41L5, MED13L, ARL15, USP47, ENOX2, UTP25, SCD5, SMARCA5, DOCK10, ABHD2, MBD5, GRM3, CDH11, GIGYF1, SFXN1, PRKD3, PPP3CA, LMAN1, PON2, CACHD1, UBE2I, CPNE3, KCTD12, PPM1A, CCDC170, ENPP4, RAB18, LSM1, TP53INP1, COL9A1, RAB33B, HCN1, NCOA2, KCNJ3, CALHM5, ACTC1, SNX6, RRM2B, RIMS2, STOX2, MIDEAS, APBA1, SMAD4, PKNOX1, P4HA2, MLLT10, ARID3A, TNKS2, ATP8B4, BNIP3L, SMAD5, HNF4G, TENM1, DIO2, PPFIA1, TRIM13, ARVCF, PITX1, TRDN, TMED5, RAB14, PLXDC2, DNAJC21, DESI2, IDS, RAB7A, NRP1, MBNL2, FRMD4B, RND3, BMPER, MYH9, CPEB3, CDK12, VAV2, VIM, PNKD, CCSER2, B4GALT4, RUNX1, DDIT4, HPS4, USP24, MAPRE1, APBB2, TAL1, SLC38A4, SGCD, PDS5B, FLT1, CRB1, ZC3H6, ETV3, NLGN1, FCRLA, CYTH1, SEC23A, PTPN2, LYSMD3, NR5A2, TIMP3, NDN, TEX15, FAM135A, KCNS2, PI15, ATP2B1, CYCS, NAV1, MRPL19, USH2A, BRWD1, SLC24A4, OPHN1, ZNF24, PIGK, ATRNL1, PHETA2, ZBTB38, TFDP1, GLUD1, KIF16B, STAU1, FAM13A, PLCXD3, SNX1, DNMT3A, GRM6, ING3, ANGPT2, RAN, EPHA7, NAP1L1, UBE2D2, ZFHX3, PPP1R2, CYP24A1, NIF3L1, BCOR, SLC5A3, FBXO21, TAB3, STX7, STRIP1, YTHDF2, PGM2L1, GFRA1, NXT2, LGI3, LDHAL6A, SLC35D3, RIC3, CAST, DGKD, MYL1, NID1, SLC35F3, KIF1B, KRAS, SPIRE1, DYNLT3, SNED1, NRXN3, IL36RN, MCC, ARL8B, GRB10, VGLL3, LONRF1, RNF19A, ZNF233, IGF2R, TCL1A, EML4, TRMT9B, DACH2, PITPNB, PAQR5, ZMYND8, TSPAN2, KCNMB2, ZBTB6, PPARGC1A, MEIS2, LATS2, MSS51, KREMEN1, UFL1, PCDH9, SAMD8, ATP2B2, PTGR2, HEPHL1, BEX1, LCORL, TBPL1, ABCC5, PRRT2, ITPK1, PPP3R1, CABLES2, PELI1, SLC1A1, AKAP7, TNFRSF19, SATB2, PPARG, ZDHHC17, MAPK1, SLC9A4, OVOL1, PIK3C2B, LZTFL1, NANP, ATP6V1B2, GLRA3, PDHX, MEX3D, EDIL3, ERO1A, CEBPG, ZPBP2, ZNF711, MIER3, IGF1R, CBFB, CCND2, EZR, DNAJC15, TRAM1, SIKE1, CNOT6L, TBL1X, MLXIP, DLG2, PLAGL2, MME, CUL3, SCUBE3, ANKRD17, THSD4, HGF, LIMK2, RNF7, SSBP2, SEL1L, DOC2A, KPNA6, MAST3, IFT70A, OPA3, RBPMS, MNT, TMC7, SLC6A3, GCLC, ATP11A, SCN9A, DDX46, SLC4A7, SENP2, COL9A3, CARF, MKLN1, GAN, SOAT1, WASL, SNRPE, TNIP1, MRTFB, PER2, IREB2, AVEN, ARID5B, RPIA, ZNF594, UBE2G1, NUS1, BCL9, FLVCR2, SOCS3, SCN1A, SPAG9, SNX30, TRIM62, PCDH17, YME1L1, RARG, RTKN2, AFF4, RAB2B, CRCP, SEMA5A, EPB41, CPOX, RP2, GJA1, PRRX1, FIGN, ZRANB2, GMFB, TLCD4, ZFX, TUBGCP4, CNTN5, IP6K3, EPG5, ORC2, ZDHHC7, SEC24A, MARCKS, SLC25A36, POLR3G, FBXW7, KAT6A, RAB38, ENPEP, TET2, GRK6, TCF21, UBE2R2, CERS6, GUF1, OSBPL8, MSTN, VCL, OPCML, FBXO45, SLC35F5, YBX1, CNGB3, TNRC6A, DIP2B, HLTF, MIA3, ZNF451, CCNF, PCDH11Y, TENT2, DLGAP4, PTPN13, CHD5, DGKZ, C10orf90, OXR1, POLR1A, VAV3, PDP2, U2SURP, PTPRD, RBFOX1, TWF1, GABRB1, LONRF2, SLC35B4, MMP16, COL12A1, BCL6, RAP2B, PDPK1, PCDH20, STC1, ELOVL7, PIK3CD, GXYLT1, USP37, CHMP1A, GNAI3, ESCO1, SOX11, ZNF280B, SH3GL2, DMTF1, CA13, ADAM19, SP4, TNPO1, AGPS, IRF2BP2, MUC20, KLF10, NSG1, MYH10, CAMK4, KCTD3, ZNF200, ITGB1, CDK17, MEGF9, PARP15, HOXB8, IPCEF1, LIN28B, ELFN2, ADAMTS19, KMT2A, PCDH10, ITGA1, TUBGCP3, B3GAT1, RNF111, RAB22A, MRPL35, PTBP3, JAG2, EOMES, B3GNT5, PITPNA, B4GALT6, PDSS1, TMEM97, AMOTL2, OCRL, ADGRA2, POGLUT1, NF1, KIF3C, INTS2, RASAL2, MCU, TMEM9B, SOCS6, PIGA, AP1AR, POU2AF1, ARPC5, MIS18BP1, SMC5, CHD9, FGF7, CZIB, AGO4, ELMOD2, GOLGA4, UPRT, CREB5, RHEBL1, ATP11C, CHFR, DIP2C, UST, PSMD5, TRMT10C, MAP2, MYEF2, DTNA, UACA, NKTR, SIX1, SUPT3H, PPIL3, STAC, SRGAP3, DPYSL3, RFX6, VCPIP1, CTSK, TRIAP1, LPGAT1, STXBP1, GNAI2, SIDT2, KCTD20, RRAD, PGM1, CADM2, PCGF6, PURA, ELOVL5, GOT2, NRK, SLC6A9, CLASP1

Column: supp_btv023_supplementary_table_3.xls-Intersection_Targets-Yan
Caption: Supplementary Data
Genes (1578): HRH1, KMT2C, LPIN3, DUSP8, ARL13B, TPD52, INTS6, RTN4RL1, RNF217, TPP2, NRN1, PAPOLG, SMG1, ONECUT2, SPRED2, SEPHS1, TRIAP1, SLC19A2, AGTR2, EP400, MIDEAS, RC3H2, PAPPA2, RAB21, UBE2J1, LMO4, ZDHHC8, DDX21, CCSER2, PTGR3, DCDC2, THOC7, ABCG5, ZMPSTE24, RDX, KIAA0319, MRAS, NPRL3, ELF3, FMN2, PHF8, DCAF5, RPRM, NTN1, RHBDL3, IGF2BP2, ITGA10, BTAF1, KDM4C, ZC4H2, ADIPOQ, POU4F1, COL22A1, AMOTL2, ALAD, ELOVL6, TRIOBP, LAMP3, ZNF576, TEX15, ZHX3, UBE2Z, VASH1, GPD1L, GPM6A, SPARC, ACSS1, CLCN5, NAA38, ITPKB, FNDC3B, CAMKK1, ACTR1A, SORCS1, FLRT2, XIAP, RUNX2, ADAMDEC1, CCL16, UTP14C, KIF13B, BPNT1, WNK1, FBXW7, ZNF148, MOSPD1, SLC12A2, ARF6, PCMTD1, BMP7, PPM1L, ADAR, DRP2, ATP1B1, CAST, PTPN11, LDB2, ARRB2, SEC24A, ATCAY, GABPA, TINF2, BACE1, SLC7A1, STXBP4, SLC6A6, MEGF9, STRN3, SEPTIN11, NEUROG2, CLASP2, DAB1, BBX, NFASC, NFIB, ZNF449, ERBB4, ETNK1, CBR4, TXNL1, NTRK2, SLC39A14, ATP13A3, KIT, SLC29A2, USP24, AQP9, RPS6KA3, COPS7B, ISG20, PPP1R16B, LCA5, ZNHIT6, PTGS1, RUBCN, MTMR9, CDK9, OSBPL3, ERLIN2, DPY19L2, CRIM1, FGF5, AHI1, RASA1, NPEPPS, STAG1, SVOP, SALL1, MDM4, PLCB4, AXIN2, ELMO2, KIF3A, NOL11, TBC1D13, NEUROD4, USP31, SHANK1, SLC44A2, HIP1, CTDSPL, ZNF641, SLC25A13, ABHD12B, TAF4B, PTK7, CHODL, CREB3L2, DHTKD1, CRTC1, MED21, THPO, PIGN, NAA50, WWP1, BTG2, ARHGAP29, RIPPLY3, JUP, DPYSL3, NNT, ANKRD27, MTMR3, ELP1, BCLAF1, SLC37A2, IQGAP1, ALS2CL, PDE12, DEPDC4, ZNF621, SEMA3E, POLR3H, OLIG3, MYBL1, PRPS1, GOSR2, RNF141, SEMA5A, CDCA5, ALDOA, MTMR2, PHTF2, GDE1, LIPG, PPP3R1, CDK19, KCNMB2, CNTNAP2, PRDM2, FAT3, MMAA, GPD2, SLC45A3, ZNF211, AGXT2, MGAT1, RANBP10, CAND1, ZNF594, EIF4E3, APTX, HOXB6, MLLT3, BCAT1, EHD3, MGAT4A, CHTF8, FAM135B, LDHB, BMP3, GSG1L, DLD, NCOA5, ZBTB6, EDA, PSMD7, ATP2B4, NEBL, EYA2, TBC1D32, MUC4, MS4A1, SGCD, SELENOI, SCG3, N4BP1, PDPR, NCMAP, CACNA1E, C1D, S100A2, TXNDC5, PPM1F, PRKCA, ZNF286A, HERC3, ZBTB43, PI4K2A, PHF6, SLC38A4, CCR3, DCLK2, BTBD1, EXOSC1, NCALD, MLX, SYDE2, CHRNB2, BCL2L2, NIPBL, USP45, ENPEP, SLC25A3, SGO1, XK, GABRA4, MAN1A2, NMNAT1, PACSIN2, USP28, CHFR, PRPF38B, SATB2, FLT3, SLMAP, TRAM2, CXCL5, ABR, SENP1, LPCAT2, GDI2, STRIP2, MYO1C, HTT, NR2C1, ALDH1A1, STX2, TK2, FAS, UPF2, MAP2, DHX33, TNPO1, SPSB1, ERAP1, QTRT2, XPO7, CREG1, CCL26, FUT4, PDIK1L, ERG28, PAIP2B, SCD, ABCC5, PLPP3, WAPL, LONRF1, MBNL1, FKBP1B, PDE7A, ABL2, SPTLC3, MTM1, DNAH10, SERTAD2, BCL2L13, SLC4A10, VAV3, UNC5B, AMPD3, TGFBR3, OGT, CTSO, ETS2, PDPK1, PODN, FKTN, UBE2W, RIMKLB, GPC6, TRIM59, RAB11FIP4, PLCXD3, CGRRF1, SLC35A5, ESM1, NRXN1, MME, SYNC, NCEH1, PSAPL1, GOPC, ITCH, ABL1, RAB3IP, MED6, PRP4K, DCUN1D4, RBM39, MACF1, NUDT16, LPAR1, MED1, XPO1, PLAGL1, SLC9A9, LRRC17, SPIB, MED19, TFCP2L1, AGPAT4, NR1D2, SRSF11, MTMR4, ZFP91, HIC2, KLF9, TRIM67, KCNJ10, FZD4, ATP2B2, ARNT2, PUS7L, MON2, STAG2, TLE3, MYT1, FKRP, ZNF282, PITPNA, WWC1, NPHP3, H1-0, TUB, MED13L, NTRK3, ZNF697, MAFG, PSD3, ATG2B, GIPR, FKBP5, TMX4, GPHN, CMTM6, MAT1A, FGF2, POU2F2, ERG, ARF4, NBR1, TJP1, TP53INP1, ILF3, PIWIL2, NFAT5, GABRB3, CILK1, ZNF275, MAP1A, PUM1, RAP1A, PTP4A1, RRP36, STEAP2, ZNF227, SLC6A20, CCPG1, KCTD15, IP6K2, ARIH2, TTL, SRRM4, PNRC1, ST8SIA2, PCYT1B, ABLIM3, INSR, SCD5, WEE2, CLDN16, NAA15, SLC16A7, EBF4, TMEM132B, PKD2, POLR3A, SH3PXD2A, CCNL2, ABCD2, B3GNT5, JCAD, COL6A3, SUFU, MSMO1, UBE2V2, UBR1, PDCD6IP, SLC12A6, HPS4, DACH1, CCL5, PRTFDC1, XPO5, AMMECR1, PACSIN1, CRKL, SYT4, SBSPON, LARP4, SH3BP5, HHEX, NHS, POLR1F, MTHFD2, PFKFB2, HTR6, RAP1GAP2, EPB41L5, SRSF6, HBP1, DAB2, FGF12, NSD1, BSN, RNF152, PLEK, CDC40, ALPK3, SPTLC2, CDK6, NUS1, PANK1, TRAF4, HEXIM1, KLHL21, PPP2R5C, ZNF260, CPXM2, ACIN1, MIER1, RLIM, CORO2B, CDH11, IYD, KIF21B, MAPK10, POU2F3, DENND1A, DCP2, SP4, BIRC5, GPX7, ANO6, PCGF3, DES, SDR16C5, GFOD1, HNRNPC, BBS4, LMX1A, PTP4A2, RYBP, FBLIM1, DUSP5, TBX4, TOMM40L, MOB1B, PSMD9, CTBP2, CRK, PTPRB, CIRBP, LAMC3, SART3, NRF1, CXCR6, ARHGAP35, AP3S1, TMEM237, NDUFS1, KHSRP, TANC2, G2E3, CPZ, NOTCH2, ADARB1, RAB6B, KAT6A, FMNL3, PDE4D, SRR, CLOCK, HAUS6, PPARGC1A, DNM3, ATRNL1, OTUD6B, OXCT1, SLC25A31, KCNJ13, GATA2, HOXD8, TFCP2, OPHN1, SSR3, BRWD3, LPCAT3, SOCS4, PLXNA2, SPOCK1, WNT10A, SCN2B, IL17RD, KLHL42, GRM4, HS2ST1, PSMB2, VNN1, POLA2, TSHR, SPTY2D1, TNRC6B, WDR6, TENT2, WDR35, COL19A1, RCHY1, DMGDH, KPNA1, TTBK2, TCEAL8, SLCO2B1, SOX6, OSTM1, MAP6D1, CLCA2, PCDH7, ZBTB34, OSGEPL1, VAV2, YY1AP1, STYX, GPR180, CD226, ZNRF1, HNRNPDL, ALDH8A1, RBP1, SLC36A1, LCORL, TENM1, HECW2, CCNE2, FRS2, GNG4, ZBTB44, CHTOP, EIF4A2, GLO1, TTK, SPTSSA, MLKL, STXBP5L, SLC35B4, MICALL1, TBC1D16, SMG7, PREPL, ZNF154, MEF2D, WTAP, PCGF5, HEY2, RBMX, POT1, ATRX, YAF2, M6PR, HIPK1, ULK2, CDC50B, DLG3, VTI1A, ITPRIP, RALGAPB, SLC25A35, PHKA2, ROCK1, MEFV, RAD9B, CHPT1, COL4A6, RAB11A, MOCS2, NOD1, CREB1, TRAK2, CD164, IRF4, GPR83, HGSNAT, JMJD6, SLC22A23, PLAGL2, KCTD14, GAB3, CHMP3, MFAP3, EGFR, NFE2L1, RORC, ARHGAP28, PDLIM1, CCDC6, DNA2, STK4, TCF12, NUMA1, TLK2, LNPK, PGAP1, KAZALD1, FBXW8, ZNF532, LIN28B, PIGC, FMN1, KIF5C, PDGFRA, FLT1, TRDMT1, SNX22, SLC30A2, MTA3, MBP, KCND1, ATP9A, CCDC85B, NT5C1B, DCX, VPS35, RPL35A, IFNAR1, CNNM2, URI1, DIPK2A, RCC2, POGLUT1, ZBTB10, RBSN, DNAJA1, TPP1, TRIM13, BMPER, TMED7, GRIA3, TP53INP2, TRAPPC8, GNAZ, KRAS, IL6ST, GNAI3, PRKAA2, F10, EBF1, LIF, HNRNPA2B1, GATAD2B, KCTD12, ARHGAP18, PDE4C, SMCHD1, HR, MAX, NECAP1, ZDHHC2, LGALS8, MLEC, ZHX1, LPP, KIF1B, KSR2, COL4A4, STK17A, BRD4, DAAM1, NSG1, SP1, GRIA2, FOXN3, OSBP, ZNF398, GLI3, UBE2D4, VAPA, ST8SIA3, TET2, MAPT, HAND2, CSNK2A1, KHDRBS2, ZNF629, STX16, WDR47, DTX3, RTKN2, GGA3, ZMYM4, RIMS3, NRSN2, TBL1X, SLC2A4, KNSTRN, APLN, TGFBR1, RP2, HDAC4, NR4A3, SEC63, DYRK1A, ERLIN1, LSM11, SLC26A9, CLINT1, LARP4B, PAXBP1, COG4, AEBP2, KIAA1217, RCOR3, LASP1, MICOS10, PTPN3, RNF185, PODXL, IL1RAP, GXYLT1, UBE4A, TNFAIP2, FMO5, CENPK, EPB41L4B, LCP1, CEP41, SNX1, STAU1, SH2B3, ZNF592, SLC39A13, GALNT10, TOM1, GABRB2, SMYD5, SH3PXD2B, CDK13, EXOC4, DHDDS, SMC6, TRIM5, DDAH1, PAPPA, SLC38A1, INTS9, EBF2, STAR, STIM2, FOXO1, CLIP3, RFX4, EHF, NIPAL1, GOLGB1, FIGNL1, NMT2, FYTTD1, RAB33B, HIF3A, MINDY2, SLITRK6, MYO1D, STX3, PHKG2, ELMOD1, AP3S2, SSX2IP, SNX30, PFKFB3, ANXA11, QRSL1, AMOT, PTCH1, POU6F1, FGA, HSPA5, ARRDC3, WWTR1, DMD, IARS1, SLC24A3, RALGPS1, MIP, DVL3, UBE2N, KBTBD6, PARP9, RPL37, PNP, VPS72, NCOA1, PCDH19, UTP11, PKP1, STIMATE, MPHOSPH9, PIK3R3, NCOA7, APAF1, NCOA3, CTNND1, NRAS, RAD52, SIM2, PPP6C, H2BC18, ARHGEF2, PCLO, IRF6, ZNF3, MAP2K4, ITGA1, SEMA3D, PPP2R1B, ASAP1, CYP51A1, FOXJ3, TIFA, ATG16L2, CEP192, DDX6, PON1, HS3ST4, CYLD, MAT2B, SIRPA, SEPTIN7, KCTD2, MAPK1, SRPRA, AKT3, ETV3, PRMT5, RNF114, MAP3K2, ZNF654, CPEB4, PTGDR2, FSTL1, RAB18, PCDH17, LRRC8A, CUL5, PKNOX1, DGAT2, GFRA1, KIF26B, CTSC, LIN28A, AK2, CD55, UBE3B, UBAC1, RHOU, AFF2, PALM2AKAP2, CD59, GPR158, FBXO45, SEPTIN10, PTPN22, RAP2A, POLI, NMT1, WDR36, IL6R, IRF1, KIF3B, PCDH9, MRM1, IQGAP2, AMD1, IL13RA1, ENSA, ZNF300, ADH6, NRCAM, PWP1, BNIP3L, SVEP1, GTPBP8, FEM1C, MYT1L, NDRG3, ENAH, H6PD, MXI1, CD79B, GRIN2B, AEN, RHOG, USP7, WDR82, ZNF197, KDELR1, CD47, PRICKLE2, RCSD1, RASAL2, ACTR2, DCTN4, MYCBP, RBM7, IKZF2, SPATA2, SLC6A2, CNIH4, PCYOX1, RIT2, USP8, NAP1L2, SLC35B1, COL10A1, CELF2, CEP63, GALNT2, HMGA2, PAK1, SOAT1, SP7, ARRDC4, SUN2, SNAPC3, ZNF648, KPNA6, CHMP4B, RAP1GDS1, YLPM1, KRT77, ACSL4, PARD6B, FZD3, BMPR2, ATP6AP1, GALNT1, ACKR3, TACC1, SREK1IP1, AP3B1, KRIT1, PPP1R3A, RCBTB1, RNF144A, COL5A2, EPHA4, ISL1, TRAF7, KIRREL1, CCND2, RERE, MPHOSPH8, IL11RA, TRPM7, NSD2, ESS2, SLC30A7, ZDHHC3, FYRD1, GNS, COL24A1, TEX14, SSR1, ARHGEF4, FIGN, OSGIN2, RAP2B, FGD6, RRAGD, CDC14B, SLC60A1, DNAJC21, P2RY13, RAB40B, FBXL5, PARP1, ASXL2, NUBPL, SH3GL2, EIF2AK3, MORC1, ADO, STK40, OSR1, CASZ1, SMC1A, REEP1, NME1, ESR1, STC1, GCC2, MBNL3, CERS5, PGM5, IREB2, ZFAT, CPEB2, PTEN, NECAP2, ZKSCAN8, GTF2E1, RGS12, PYGO2, PAX5, ARNT, CDC27, MUC13, TPM3, HOXD3, TYSND1, GLYR1, EIF2S2, SNX4, PELI2, MIER3, EIF4E2, SNX17, MPP2, SEPTIN6, COG5, SUV39H1, CEP164, SPAST, ASCC3, MLH3, EPB41L1, POFUT4, HUNK, GNG12, SCAMP5, NES, PPP1R12B, PCMTD2, LAMB2, SSH2, EMC3, DDHD2, ZNF672, EIF4A1, OGFOD1, NRXN3, MAP3K9, MAK, ADD2, RUFY3, GPR176, BCL11B, TAF8, APPBP2, WIPF2, SLC1A2, ALDH3A2, PPP2R3A, RPS6KB1, ERP29, GJA5, ARF3, FAM53B, TIMM10B, MMAB, DBF4, PRKAR2A, MOB4, BTBD7, SLC4A4, NDP, HES2, ZNF451, RBFOX1, SS18, JAG1, GRIA4, ZNF510, CRIPT, EIF5A2, TBX18, IKZF1, ATF5, RPUSD4, CALD1, DAPP1, VPS26C, FAF2, MED9, RAD21, POLDIP3, BRPF3, KLF12, EIF2AK2, MEGF11, PRKAA1, FOXL2, DCUN1D3, SCRN1, EXOC5, EVI5, PTCHD1, USP46, MKLN1, ARPC5L, SLC38A12, GCFC2, SNU13, TICAM2, ARHGAP26, NHLH1, ADPRHL1, ZBTB40, ADCY3, PKDREJ, GAB2, ABTB2, PIP5K1A, USP42, SLC5A12, TLCD4, RAB11FIP2, IRF5, CNN1, SHANK2, FBXO22, QDPR, TPST1, MDGA2, SRF, EGR1, SLC8A3, SNAPIN, NMNAT2, TENT4B, CASP9, SPRTN, MEOX1, SLC8A2, KDSR, DCAF12, TEAD1, VOPP1, INTS2, DUSP19, KCNJ14, PTK2, TRAF5, OTUD4, NIPA1, TCF4, SLC16A14, SOCS5, B4GALT5, VPS53, TIAM1, EIF4E, RNF40, HNRNPL, ZNF572, SYNJ2, SINHCAF, CRNKL1, CAMK2D, SOX11, YWHAZ, P2RX7, RB1, MACO1, UVRAG, DTX3L, PURB, VPS13A, CALHM5, PITPNM2, GULP1, PUM2, ABCC9, LBH, ANKRD23, TIMP2, NME9, CENPT, EDEM1, LMO3, MAPKAPK2, ASTN1, HNRNPR, ID4, SCML2, DPP10, GCLM, OPA3, SCO1, TPD52L2, ERC1, INSM1, AFF3, CDON, POGK, RAB22A, PPP1R1A, CFAP91, RGN, NCOA2, SNIP1, GCNT2, KMT5A, PHB2, CCNT2, NUDT21, SLC26A2, PRKACA, AKAP11, HACE1, BDH1, PRICKLE4, FLNB, CAB39, SEL1L, NEDD4, ARHGEF15, PLA2G4F, SLC24A2, RASSF6, NABP1, NR4A2, MSL1, SMG5, ZNF81, B3GALNT1, AMOTL1, THOC5, DCLRE1B, ADAMTS17, EIF3H, EIF3J, CAMK2N1, PMEPA1, SUDS3, ZNF140, CNOT7, CCR9, CUL4B, MITF, PTCD2, ARHGAP12, ZFP28, ZNF263, NFATC3, ACACA, RTF1, GSTM3, FGF7, UBE2H, RPRD1A, ASB7, FBXO10, BRWD1, TCEANC2, VGLL3, LRBA, NPTX1, PTPRT, FMR1, CALM3, SCN2A, TRPS1, FREM2, ZNF652, GTF2E2, ZNF304, PRDM10, DCAF11, PLAU, COL1A1, LCOR, STAM, STK38, PHF5A, KCNJ1, CACNB3, HSD11B2, SSTR1, ZMIZ1, HK2, PDE7B, SLC4A8, TMEM117, GAN, ATP8A1, PLD1, HIF1AN, ADRA2A, USP9X, PDS5A, PDS5B, ELFN2, SLC9A1, CAMKK2, FYB1, POU3F2, RNF111, CD8A, NUDT4, MNT, ITIH5, UBE2G1, CALM1, MAP1B, LPIN2, AP1G1, FECH, SENP6, CHM, ZNF146, SLC61A1, ADGRL2, HAND1, RASSF4, CHD6, TRAPPC3, AHCYL1, SGMS2, RAB8B, CALU, ASH1L, GDPD5, ATP11A, KPNA3, IL17RE, MAT2A, RPL22, EIF1, GOLM1, ADAM19, PDYN, COL5A1, BCKDHB, ARPP21, CA12, RAB39A, AICDA, ST13, RFLNB, MAP6, UST, GBP1, PAQR8, EPN2, ZNF25, CXADR, NDFIP1, CELSR3, RAB30, NQO1, RBFOX2, RFFL, RSPO2, TRA2B, SIRT3, CSTF1, NR2F2, COLQ, SEPTIN3, TSPAN6, ZNF326, F13A1, CEP43, BCL2, ASCL1, ELAVL3, CLSTN2, HPCAL4, PPARA, F11R, AMER1, COLGALT1, MCM2, PHLDA1, ZSCAN25, ATP2C1, CNKSR3, HLF, P3H1, ASB1, ADNP, SLC22A15, SYTL4, HOXB3, CCAR1, PPP1R9A, CHMP1A, SEC14L5, LOXL4, ZNF2, FNIP1, MTRR, SMARCA2, ELF2, SLC25A24, PGF, DIP2B, GALNT16, EEA1, ZNF106, MSI2, OAS1, GLE1, MTR, CD86, PTPRK, NPR3, EIF4EBP2, ATP13A4, TESK2, GPRC5B, TMTC1, PKHD1, AHSG, PTPRR, FTO, DTL, PLCB2, RICTOR, ETF1, DCAF8, MGA, GPR85, TRMT9B, SLC9A6, FRAT2, SLC7A11, IL1R1, SSPN, NAV1, CHD5, NFYB, PRKD1, RGS7BP, ACVR2A, TAF1, FANCA, EFNB1, SYT7, CCP110, TMEM64, CERS6, RAPGEF6, TEF, UBE2K, AP2B1, ZNF618, VIPR1, UBN1, AAK1, RPE, NEU3, ZKSCAN5, MVB12B, AGPS, ATG14, PPM1A, CD4, PDCD7, MRPL28, DYRK2, KLF8, ZNF396, EXOC7, XPO4, ZKSCAN1, CACNG4, LSG1, ENTPD1, CSNK1A1, ISY1, GIGYF2, UNC5D, DEK, SPOCK2, MED4, HEMK1, ACTR3, RUNX1T1, RABL3, GDAP2, LRRK2, NT5E, SGCB, SRP72, NXF1, KMT2D, CYTH3, BNIPL, DLG1, RAD50, TOB2, KAT7, NISCH, MTMR10, BACH2, FRMPD4
